Paper: PMC5242238
Gene lists read by software from the paper's tables and supplementary files (Rummagene). Names were converted to human gene symbols, whatever the organism studied; row order is not kept.

Column: v1.xml-Table_4-POSITIVE
Genes (5): AR, EGFR, ERBB2, HSPA1A, PTEN
